Source: Rummagene, which extracts columns of genes from supplementary tables. Genes are given as human symbols even where the study used another organism, and not in the table's order.

Genes (1129): ABAT, ABCA1, ABCB4, ABHD14A, ABHD2, ABHD5, ABITRAM, ACACB, ACADS, ACER3, ACOT7, ACSL5, ACTL6A, ACVR2A, ADAM15, ADAM19, ADAMTS12, ADAMTS14, ADAMTS2, ADAP1, ADGRA3, ADGRB3, ADGRD1, ADH1A, ADK, ADRA1D, AGPAT4, AJM1, AKAP12, ALDH1A1, ALDH1L2, ALDOC, ALG8, ALKBH2, ALX1, AMDHD2, AMIGO3, AMN1, AMOTL1, AMOTL2, AMPD3, ANAPC13, ANAPC5, ANG, ANGPT1, ANKEF1, ANKH, ANKRD44, ANKRD9, ANXA4, AP1M1, AP3M2, AP4S1, APC, APLP1, APOD, APOL6, APOO, AQP11, ARFGAP1, ARFGEF2, ARHGAP18, ARHGAP26, ARHGAP31, ARHGAP42, ARHGEF2, ARL2, ARL4C, ARNT2, ARPC3, ARSI, ARSK, ARSL, ARV1, AS3MT, ASB8, ASIC1, ASTN2, ATF5, ATG16L2, ATL3, ATP1B3, ATP2B4, ATP5IF1, ATP5PB, ATP8B1, ATP8B4, AXIN2, B3GALT1, B3GALT2, B4GALNT1, BAG2, BANF1, BARD1, BCL7B, BCOR, BDKRB1, BET1, BEX3, BEX4, BHLHE40, BHMT2, BIRC3, BIRC5, BMP1, BMP2K, BNIP3, BOLA1, BOLA2, BRCA1, BRPF3, BSCL2, BST2, BTRC, BUB3, C12orf57, C14orf119, C18orf54, C1D, C1GALT1, C1GALT1C1, C1QTNF1, C1QTNF2, C1QTNF9, C1orf115, C1orf162, C20orf96, C3, C3orf18, C5orf46, CA12, CABLES2, CALB2, CALCOCO1, CALHM5, CALML4, CALML5, CAMK2A, CAPN1, CARD19, CARD6, CARMIL1, CASP1, CASP7, CCBE1, CCDC154, CCDC169, CCDC170, CCDC18, CCDC180, CCDC82, CCDC85B, CCL2, CCL4, CCN2, CCNB1IP1, CCNB2, CD300C, CD34, CD74, CD82, CDC14B, CDC20, CDC25C, CDC42EP2, CDCA7L, CDCP1, CDK1, CDK17, CDK6, CDK8, CDKN2A, CDKN2B, CEBPD, CEMIP2, CENPK, CENPL, CENPO, CEP15, CEP162, CEP95, CFAP263, CHAMP1, CHCHD1, CHML, CHN1, CHRDL1, CHRM2, CHST15, CIAO2A, CIAO2B, CISD1, CITED2, CKB, CKS1B, CKS2, CLDN1, CLEC11A, CLEC2D, CLIC2, CLK4, CLSPN, CMIP, CMKLR1, CMKLR2, CMSS1, CNTN5, COA1, COL27A1, COL5A1, COL5A3, COL6A2, COL6A3, COPS6, COQ2, CORO2B, COX16, COX8A, CPEB1, CPED1, CPQ, CPT1A, CRABP2, CREBBP, CREG1, CRELD2, CREM, CRISPLD2, CRYAB, CRYL1, CSF2, CSMD2, CSRNP3, CTBS, CTNNAL1, CTSF, CTSK, CUL4B, CWC15, CXCL1, CXCL14, CYB5D2, CYBA, CYP11A1, CYP20A1, CYP27C1, CYP2U1, CYP39A1, DAAM1, DAB2, DAG1, DAGLA, DCAKD, DCHS1, DCK, DCSTAMP, DDAH1, DDHD1, DDIT4, DECR2, DENND1B, DENND2C, DEPDC1B, DGKH, DGLUCY, DHCR24, DHPS, DHRS1, DIMT1, DIRAS3, DLG1, DNAJB12, DNHD1, DOCK7, DPH2, DPM1, DPYSL4, DRAM2, DRC8, DSEL, DTX4, DUSP5, DYNC2H1, E2F5, EAPP, EBLN2, EBPL, ECHDC2, EDN1, EDNRA, EEF1E1, EFEMP1, EFNB2, EGR2, EHD2, EIF1B, EIF2B2, EIF3M, EIF4E3, EMC4, EMILIN1, EMILIN2, ENDOD1, ENGASE, ENO1, ENPP2, ENPP4, ENTPD1, ENY2, EP300, EPB41L3, EPB41L5, EPC2, EPHB2, EPSTI1, ERBB3, ERCC6, ERICH1, ERLEC1, ESCO2, ESD, EVA1C, EVI2A, EVI2B, EXO1, EXOG, EXOSC7, EYS, F10, FABP5, FADS2, FAHD1, FAHD2A, FAM107B, FAM111B, FAM131C, FAM227A, FAM229B, FAM25C, FAM81B, FAM91A1, FAT1, FAXC, FBL, FBLN5, FBXO36, FBXO42, FBXW10B, FER, FGD6, FGF11, FGF5, FGF7, FHL1, FHOD3, FICD, FIG4, FLCN, FLOT1, FLT3LG, FMN2, FMNL3, FMOD, FN3KRP, FOSB, FRMPD4, FRY, FSTL3, FUCA1, FUCA2, FYN, GAGE12J, GALNT10, GALNT12, GALNT15, GAMT, GAN, GATD1, GBP2, GCA, GCH1, GCNT1, GEN1, GFPT2, GGCT, GGH, GK3, GLA, GLDC, GLIS3, GLRB, GLT8D2, GLYATL2, GMDS, GMPR, GNG11, GNG2, GON7, GPM6A, GPN3, GPR146, GPR173, GPR21, GPR68, GPR75, GPR85, GPX7, GRAMD1C, GRB10, GREM1, GRK3, GRPR, GSDMB, GTF2B, GTF2H1, GTF2IRD2B, GUCY1B1, GYG1, GYS1, H1-10, H2AC14, H2BC14, H4C4, HACD2, HACD3, HADH, HAPLN3, HAUS4, HCFC1R1, HELLS, HEPH, HERC5, HES1, HIP1, HLA-DMA, HLA-DPB1, HMCN1, HMGB2, HOMER1, HS3ST3A1, HSPA1A, HSPA2, HSPB3, ICAM1, ICAM2, ICAM3, IDH3G, IDO1, IFI44L, IFI6, IFIT1, IFITM1, IFITM10, IFNGR1, IFT57, IGF1R, IGFBP3, IGFBP5, IL13RA2, IL19, IL1B, IL1R1, IL1RAPL1, IL1RN, IL34, IL7R, IMMP1L, INPP4B, IRGQ, ISLR, ISOC2, ITGA6, ITGAV, ITGAX, ITGB3, ITGB8, ITIH6, ITPR2, ITPRIP, IVNS1ABP, JADE1, JAG1, JAK2, JARID2, JPT1, JUP, KATNAL2, KAZN, KCNE4, KCNJ15, KCNJ2, KCNK2, KCNQ5, KDELR3, KDM4A, KDM5B, KDM7A, KHDRBS3, KIAA0825, KIAA1549, KIDINS220, KIF22, KIF26B, KIRREL3, KIT, KLF10, KLF16, KLF7, KLF8, KLF9, KLHDC2, KLHL24, KMT5B, KNOP1, KRT19, KRT81, KRT86, KRTAP1-1, KRTAP1-3, KRTAP1-4, KRTAP5-10, KSR1, KYNU, L3HYPDH, LACC1, LAMC1, LAMTOR5, LARGE1, LAYN, LCOR, LHFPL2, LHX8, LIF, LIMCH1, LMNA, LMOD1, LPGAT1, LPIN1, LRP4, LRRC37B, LRRC8D, LRRFIP1, LRRN4CL, LSAMP, LSM14B, LSM2, LSM4, LSM6, LUC7L, LUM, LYPD1, LYPLA2, MACO1, MAD2L1, MAMDC2, MANF, MAP2, MAP3K4, MAP3K7CL, MARCHF3, MARCHF4, MAT2A, MCC, MCM10, MCTP1, MCTS1, MDK, MEF2C, MEPCE, METTL5, MFAP3, MFSD6, MGLL, MGP, MGST1, MIF4GD, MIS18A, MLPH, MLX, MMD, MMP14, MN1, MPDU1, MPRIP, MPZL1, MRPL17, MRPL2, MRPL21, MRPL34, MRPL43, MRPS18C, MRPS34, MSH5, MT1F, MTERF1, MTG2, MTMR3, MX1, MXD1, MYBL2, MYDGF, MYG1, MYH9, MYL6B, MYLK4, MYO10, MYO1D, MYOD1, N4BP2L1, NAAA, NAALAD2, NALCN, NARS2, NASP, NAV1, NBPF10, NBPF15, NBPF9, NCOA2, NCOA5, NCOR2, NDUFA2, NDUFAB1, NDUFAF4, NDUFB5, NDUFC1, NEK2, NEK7, NET1, NEURL1, NEXN, NFKB1, NFKB2, NFKBIA, NFKBIZ, NGDN, NKTR, NLGN1, NLRP10, NLRP3, NME3, NMNAT2, NOL4L, NOP10, NOTCH3, NPM2, NR2C2AP, NR4A1, NR4A2, NREP, NRGN, NTPCR, NUDCD1, NUDT2, NUDT7, NUF2, NUP160, NXPH3, NXPH4, OAS1, OAS2, OAZ2, OLFM1, OLFM2, OLFML2B, OR14K1, OR1K1, OR2L13, OR2M4, OR5B21, OR6F1, OSBPL10, OSBPL6, OSBPL8, OSR1, OSTC, OSTF1, OXTR, P4HA2, PACC1, PACS1, PAK1, PAK3, PAPSS2, PARD3B, PARD6G, PASK, PBDC1, PBK, PBLD, PBX1, PCDH10, PCDH18, PCDH7, PCDHB13, PCDHB3, PCGF3, PCOLCE, PCSK5, PCYT2, PDCD2L, PDE10A, PDE8A, PDGFD, PDGFRB, PDGFRL, PDIA4, PDIA5, PDK3, PDK4, PDZD11, PELI1, PER3, PFDN2, PGM2L1, PHLDB1, PIAS2, PIEZO1, PIGK, PIGP, PIH1D2, PIK3CD, PKDCC, PKIA, PKIB, PKIG, PKP2, PLA2G10, PLA2R1, PLAU, PLAUR, PLCL2, PLD1, PLEKHA7, PLEKHA8, PLEKHG4, PLGLB2, PLPP4, PLSCR1, PLXNB1, POC1A, POLA1, POLB, POLD1, POLR1H, POLR2H, POLR3B, POLR3G, POP4, POPDC3, POU5F1B, PPA1, PPA2, PPARD, PPM1J, PPM1K, PPP1R12B, PPP2R3A, PPP2R3C, PRDM1, PRDX4, PRIM2, PRKAB2, PRKG1, PRPF31, PRPSAP1, PRR16, PSD3, PSMA2, PSMA6, PSMB5, PSMD10, PSME2, PSRC1, PTCH1, PTER, PTGER2, PTGIS, PTPN22, PTRH2, PTX3, PUDP, PUS3, QPCT, QPCTL, QPRT, RAB36, RAB38, RAB40AL, RAB6B, RALGDS, RAN, RARS1, RASA3, RASGRP3, RBIS, RBL1, RBM14, RCAN3, RCBTB2, RCC2, RCL1, RCN2, RDH5, REEP2, REL, RELT, REP15, REPS2, RFC4, RFTN1, RGMB, RGS4, RGS7, RHBDF2, RHOD, RHPN2, RIMS2, RIN3, RIOK2, RIPK1, RMND5A, RNASEH2A, RNF144B, RNF152, RNF182, RNF19B, RNF44, RNFT1, ROR1, RORA, RPF1, RPL11, RPL14, RPL17, RPL22L1, RPL37A, RPL39L, RPP25, RPP30, RPS26, RPS3A, RPS6KB1, RPS9, RRS1, RSAD2, RSPO3, RUMY1, RUMY4, S100A4, SAMD15, SAMD3, SAT1, SBF1, SCD, SCFD2, SCG2, SCML2, SCN2A, SCRN3, SDC3, SDF2, SDHD, SEC13, SEC14L2, SEC22A, SELENOK, SELENOP, SELPLG, SEMA3D, SEMA4D, SEMA7A, SERINC2, SERPINA1, SERPINB8, SERPINB9, SERPINE2, SERPINF1, SERPING1, SERPINI1, SF3B6, SFPQ, SFRP2, SFT2D1, SFT2D2, SGCD, SGPL1, SH2D1A, SHANK2, SHB, SHOC2, SIGMAR1, SIK1, SLAMF7, SLAMF8, SLC12A7, SLC13A3, SLC14A1, SLC15A3, SLC15A4, SLC16A1, SLC16A2, SLC16A5, SLC17A5, SLC20A1, SLC20A2, SLC22A4, SLC25A20, SLC25A27, SLC25A37, SLC26A9, SLC29A4, SLC2A4RG, SLC30A4, SLC33A2, SLC35G1, SLC39A14, SLC44A5, SLC48A1, SLC4A3, SLC4A4, SLC4A7, SLC9A8, SLFN12, SLX1B, SMAD3, SMG6, SMIM29, SMIM43, SMOC1, SMOX, SMYD2, SNAI1, SNAP25, SNCAIP, SNRNP40, SNRPD2, SNRPD3, SNU13, SOCS2, SORT1, SPANXB1, SPCS1, SPHK1, SPOCK1, SPRY2, SRPX, SS18L2, SSBP2, SSC5D, SSH1, ST3GAL3, STARD5, STAT1, STC2, STEAP1B, STEAP3, STMN2, STRIP2, STX1A, SULT1A2, SUMO2, SUSD1, SVEP1, SWAP70, SYT1, TAF13, TAF1A, TAFA2, TANC1, TARS1, TAS2R14, TAS2R19, TBC1D1, TBC1D12, TCEAL1, TCEAL8, TCF7L2, TDRD7, TENM4, TFB2M, TFRC, TGFB1, TGFB3, TGFBRAP1, THBS2, THYN1, TIMM21, TIRAP, TLCD2, TLE3, TM4SF1, TM6SF2, TMEM107, TMEM120A, TMEM178A, TMEM200A, TMEM205, TMEM216, TMEM220, TMEM232, TMEM243, TMEM255B, TMEM256, TMEM26, TMEM51, TMEM53, TMEM71, TMTC4, TNFAIP3, TNFRSF10D, TNFRSF11B, TNFRSF14, TNFRSF1B, TNFRSF21, TNFRSF9, TNIP1, TNS3, TOB1, TOX2, TP53, TPPP3, TRAF3, TRAF5, TRAK1, TRAP1, TRIAP1, TRIB1, TRIB2, TRIM16, TRIM37, TRIM61, TRIP13, TRNP1, TRPM7, TSKU, TSPAN13, TTC12, TTC28, TTC39B, TUBE1, TULP4, TWIST1, TXN, TXNDC16, TXNDC17, TXNL4A, TXNRD1, TYMP, UBASH3B, UBE2C, UBE2O, UBE2S, UBE2T, UBXN2B, UGT2B11, UGT2B7, ULK2, UNC5B, UPP1, UQCRH, UTRN, VAPB, VAT1L, VDR, VEGFC, VLDLR, VMA22, VN1R4, VRK1, VSIG10, VSTM4, WARS1, WDR54, WDTC1, WNT5A, XPOT, YEATS4, YIF1A, YPEL2, ZBTB1, ZBTB2, ZC3H12A, ZC3H4, ZCRB1, ZDHHC14, ZFAND1, ZFHX4, ZFP69, ZFP92, ZKSCAN3, ZKSCAN8, ZMYM2, ZNF100, ZNF14, ZNF154, ZNF181, ZNF219, ZNF257, ZNF260, ZNF266, ZNF285, ZNF287, ZNF319, ZNF320, ZNF335, ZNF367, ZNF429, ZNF485, ZNF550, ZNF573, ZNF583, ZNF593, ZNF608, ZNF622, ZNF641, ZNF649, ZNF654, ZNF701, ZNF708, ZNF782, ZNF790, ZNF799, ZNF844, ZNF875, ZNRD2, ZP3, ZSCAN18, ZSWIM3
Column: 13046_2015_178_MOESM2_ESM.xlsx-AGS_groups-Gene

Genes (808): ABCA3, ACVRL1, ADAM22, ADAMTS2, ADM, AEBP1, AK7, AKR1D1, AKR1E2, AKT3, ALDOC, AMPH, AMY1C, ANAPC1, ANAPC11, ANAPC4, ANAPC7, ANLN, ANTXR1, APBA2, APLP1, APP, AR, ARHGAP30, ARHGEF17, ARL4C, ARL6IP6, ARPP21, ASF1B, ASPM, ASPN, ATAD2, ATP5F1C, ATP5MF, ATP5MG, ATP5PB, ATP5PF, ATP6V0E2, ATP6V1E2, ATP6V1G2, ATRNL1, AURKA, AURKB, AXL, B3GNT6, BACH2, BARD1, BASP1, BBOX1, BGN, BIRC5, BOC, BRCA1, BSN, BTRC, BUB1, BUB1B, C1GALT1C1, C1QTNF4, C1S, CA11, CABP1, CACNA1A, CACNA1C, CAMK1, CAMK2A, CAMK2N1, CAMTA1, CAMTA2, CAP2, CAPN12, CARHSP1, CASP3, CASP9, CAV1, CAV2, CAV3, CAVIN1, CCDC59, CCDC6, CCN2, CCNA2, CCNF, CCR4, CD109, CD14, CD2, CD248, CD274, CD4, CD40, CD44, CD48, CD59, CDC20, CDC23, CDC25A, CDC25C, CDC5L, CDC6, CDC7, CDCA3, CDCA5, CDCA7, CDCA8, CDH11, CDH15, CDH2, CDHR5, CDKN3, CEBPA, CENPA, CENPE, CENPF, CENPM, CENPN, CENPU, CEP55, CHAF1A, CHEK1, CHGA, CHORDC1, CHSY3, CHUK, CIAO2A, CKAP2, CKAP2L, CKAP5, CKS2, CLSPN, CLSTN3, CMTM6, CNN1, CNPY2, CNTN1, COL11A1, COL15A1, COL1A2, COL3A1, COL4A1, COL4A2, COL5A1, COL5A2, COL6A1, COL6A2, COL6A3, COQ5, CORO1A, CORO2B, COX17, COX7A2, CPE, CPEB1, CPXM1, CR2, CRIPTO, CRYBG2, CSF3, CSPG5, CSTF2T, CTSB, CTSK, CX3CR1, CXCL3, CXCL9, CXCR2, CYB5A, CYP21A2, CYP46A1, DAD1, DBF4, DBR1, DCC, DCN, DDIT3, DDX10, DDX54, DDX56, DEPDC1, DHFR2, DISP2, DLG3, DLG4, DLGAP2, DLGAP5, DLX2, DLX3, DNAJC5G, DNAJC9, DNMT1, DOK5, DPH5, DPP10, DPP6, DPT, DPYSL2, DSC2, DSCC1, DTL, DTNA, DUSP26, DYNC1I1, EAPP, EBNA1BP2, ECT2, EDN1, EFEMP1, EGFR, EHD2, EIF2B1, EIF2S1, EIF3E, ELN, ELOC, ELOVL1, ELP3, ELSPBP1, EMG1, EMILIN1, ENOSF1, EPHA2, EPHB2, EPHB4, ERBB2, ERC2, ERCC6L, ERI1, ERN2, ESF1, ESPL1, ESR1, ETS1, ETS2, EXOSC3, EXOSC4, EZH2, FABP7, FAM149B1, FAM32A, FANCD2, FANCI, FAT1, FAU, FBLN1, FBLN2, FBLN5, FBN1, FBXO5, FCF1, FERMT2, FEZ1, FGF22, FGG, FIGNL1, FKBP10, FKBP9, FLT1, FLT4, FMOD, FN1, FNBP1L, FOS, FOXA1, FOXC1, FOXD1, FOXF2, FOXG1, FOXJ1, FOXM1, FOXO3, FOXO4, FOXP3, FOXQ1, FRMPD4, FRZB, FSTL1, FTMT, FTSJ3, FUT7, GABBR1, GABRA1, GABRA2, GABRA4, GABRA5, GABRB1, GABRG1, GABRG3, GABRQ, GALNT11, GALNT12, GALNT17, GALNT3, GAP43, GATA1, GATA2, GCNT1, GDF1, GFI1, GINS2, GLG1, GLRB, GLRX5, GLT8D1, GMNN, GNAQ, GNG3, GNG5, GOLGA8A, GP6, GPN1, GPN3, GPR63, GPS2, GPSM2, GRB10, GRIA1, GRIA2, GRIK1, GSTM2, GTSE1, GYS2, H2AX, HDAC7, HDGF, HELLS, HEY2, HINT1, HJURP, HLA-DMB, HMGA1, HMMR, HNF1A, HNF4A, HORMAD1, HSPB1, HSPE1, HSPG2, ICAM1, IGF2, IKBKB, IKBKE, IKZF1, IL6, IMP3, INCENP, INHBB, INHBE, INMT, INO80B, INSR, IRAG1, ISG15, ISLR, ITGA5, ITGA6, ITGAM, ITGAV, ITGB1, ITGB3, ITM2C, JPT1, KARS1, KCNIP3, KIAA0513, KIF11, KIF15, KIF18A, KIF18B, KIF20A, KIF20B, KIF2C, KIFC1, KMT5A, KNTC1, KRT7, LAMA2, LAMA4, LAMB1, LAMB2, LAMC1, LAMTOR5, LAPTM5, LEF1, LEFTY2, LFNG, LGI1, LGMN, LIPE, LMCD1, LMNB1, LOXL1, LRR1, LRRC4, LRRC4B, LRRC4C, LSM3, LSM5, LTBP1, LTBP2, LTBP3, LUM, LYPD1, MAGI2, MAP2K1, MAP3K14, MAPK10, MAPT, MASP1, MAZ, MBOAT2, MDM2, MDM4, MEF2A, MELK, MET, METAP1, METTL1, MFAP4, MFAP5, MFNG, MGMT, MGP, MKI67, MMP14, MMP2, MMP7, MND1, MPHOSPH6, MRPL11, MRPL12, MRPL13, MRPL15, MRPL16, MRPL22, MRPL23, MRPL27, MRPL3, MRPL32, MRPL4, MRPL46, MRPL48, MRPL49, MRPL51, MRPL54, MRPL55, MRPS10, MRPS12, MRPS16, MRPS18B, MRPS2, MRPS22, MRPS23, MRPS28, MRPS30, MRPS31, MSTN, MT-ATP8, MTHFD2, MUC1, MX1, MX2, MXRA8, MYB, MYBL2, MYBPH, MYH15, MYO1B, MYOD1, MYT1L, NAPSA, NAV3, NCAPG, NCAPG2, NCAPH, NCS1, NDC80, NDRG4, NDUFA7, NDUFB5, NDUFS6, NEDD4L, NEDD8, NEFL, NEIL3, NEK2, NF1, NFASC, NFATC2, NFKB1, NFKBIA, NFKBIE, NFU1, NIP7, NKX2-1, NLE1, NMNAT2, NOC4L, NOD1, NOP10, NOS2, NPTXR, NR4A2, NRN1, NRXN2, NSD2, NT5C, NT5C1A, NT5C1B, NT5C2, NT5C3A, NT5E, NT5M, NUF2, NUSAP1, NUTF2, OLFML2A, OLFML3, OMG, OR6A2, ORC6, OSBPL11, OSTF1, P4HA2, PADI4, PASK, PATJ, PAX4, PBK, PCDHA3, PCDHB14, PCDHB16, PCDHB2, PCDHB4, PCDHB5, PCDHB7, PCDHB8, PCLAF, PCMTD1, PCNA, PCOLCE, PDAP1, PDE2A, PDE4A, PDE4C, PDE4D, PDE6B, PDE8B, PDGFRA, PDGFRB, PDGFRL, PDX1, PEPD, PERP, PFDN1, PGAM2, PGBD5, PKMYT1, PLCG1, PLCG2, PLEK, PLK4, PLPP3, PLS3, PLSCR1, PLXDC1, PLXNA2, PML, PNMA8A, PNO1, POC1A, POLQ, POLR1G, POLR2C, POLR2F, POLR2L, POLR3C, POLR3D, POSTN, POU6F1, PPIF, PPP2R3A, PRC1, PRDM14, PRICKLE4, PRIM1, PRIMPOL, PRKAR2A, PRKCA, PRKCD, PRKCG, PSEN1, PSMA4, PSMA5, PSMB1, PSMB6, PSMB7, PSMC2, PSMC3IP, PSMG1, PSMG2, PSRC1, PTGIS, PTK2, PTTG1, PUS3, PWP1, PWP2, PXDN, QDPR, RAB25, RAB27B, RAB3A, RAD51, RAD51AP1, RAD54L, RAPSN, RASA4B, RCAN2, RCN3, RDH13, RECQL4, REEP1, REEP2, RELA, REPIN1, REXO2, RFC3, RFC5, RFX1, RGS20, RIMBP2, RIPK2, RNASEH2A, RND2, RNF7, RPA3, RPAIN, RRM2, RRP15, RSAD2, RTN1, RUNDC3A, S100A9, SACK1D, SAP18, SCG3, SCG5, SCHIP1, SCN3B, SDC1, SDC2, SDC3, SDC4, SEC61A2, SEC61G, SELP, SERPINF1, SERPING1, SEZ6L2, SGK1, SGK3, SHC4, SHCBP1, SHROOM3, SIM2, SLBP, SLC16A7, SLC1A3, SLC25A10, SLC29A3, SLC2A4, SLC30A3, SLC31A2, SLCO1A2, SLCO1C1, SMAP1, SMC2, SNAP91, SNCA, SNIP1, SNRPB2, SNRPC, SNRPD3, SNU13, SORBS1, SORBS2, SOX7, SP1, SPAG5, SPARC, SPARCL1, SPC25, SPDL1, SPHK1, SPIDR, SRC, SRPRB, SS18L1, ST6GALNAC1, ST8SIA4, STAT1, STAT4, STIL, STK32C, STRADB, STXBP5L, SULF1, SV2B, SYDE1, SYK, SYN1, SYN3, SYNGAP1, SYNGR1, SYNGR3, SYNPO, SYT11, TACC3, TADA2A, TADA3, TAGLN, TAGLN3, TANK, TARBP2, TBC1D10A, TBCA, TBL2, TBL3, TCEAL2, TEAD3, TEK, TFAP2C, TGFB2, TGFBR1, TGFBR2, TGM2, THBS1, THBS2, THOC7, THY1, TIMM10, TIMM13, TIMP1, TIMP2, TIMP3, TK1, TMEM109, TMEM132A, TMEM147, TMEM178A, TMEM59L, TMT1B, TNFAIP3, TNFRSF10A, TNFRSF1A, TNFSF10, TNIP2, TNK1, TOM1L1, TOP2A, TPX2, TRAF1, TRAF2, TRAIP, TRAT1, TRIM59, TRIM63, TRIP6, TRMT5, TRMT6, TROAP, TSFM, TTC27, TTK, TTYH1, TXNDC17, UBAP2, UBE2C, UBE2S, UBE2T, UCHL1, UCK2, UFSP1, UGT8, UHRF1, ULK3, UNC13A, UPP1, USE1, USP1, USP7, UTP15, UXT, VAV1, VEGFB, VGLL1, VTN, VWF, YBX1, YTHDC1, ZEB1, ZEB2, ZNF233, ZNF365, ZNF419, ZNHIT1, ZSWIM3, ZWILCH
Column: 13046_2015_178_MOESM2_ESM.xlsx-NEA_on_genes-Gene_network_node

Paper: PMC4472614
